Paper: PMC11286857 (part 2 of 2)
Gene lists read by software from the paper's tables and supplementary files (Rummagene). Names were converted to human gene symbols, whatever the organism studied; row order is not kept.

Column: 43856_2024_571_MOESM5_ESM.xlsx-HBP-hgnc_symbol
Genes (875): NHLRC2, B3GLCT, OR4X1, MS4A4A, PHF6, EIF2AK4, PCDH19, KCNMB1, BRAF, GALNT2, MPO, F12, REXO1, FGGY, DNMT1, PTPN2, HSD17B12, JAG1, LY6G6C, CUL3, WWC1, PIGW, CLEC12B, NIPBL, TRIM65, GOSR2, TCAP, ZC3H11B, HEXB, DLG5, USP50, CCN3, SOS2, PNO1, GATA4, OASL, NLGN1, ERAP1, ALG9, INCENP, CD164L2, VCAN, TMC6, CSRP3, RSPO3, FGFR2, CACNA2D3, TFR2, CACNA1D, SDHB, KCNQ1, FSTL4, TOMM40, HECTD4, MSRA, ENPP1, RPH3A, CERS6, GLIS3, ADD1, ZNF138, GDF3, PKHD1, NDUFA10, NRG1, CDHR1, FES, AMPD3, STOX1, LIPT2, ZNF512, OR4C3, TMEM71, TNXB, COL5A2, POLG, MAP7, NR3C1, CMA1, LDB2, ACTG1, MCCC2, PHC3, KLHL3, BUD13, CORIN, EXT1, BSND, XKR6, TYK2, TMEM120A, TTR, IRAK1BP1, KCNA5, NCAM1, GLB1, PTGS2, KYNU, MYH11, MYO16, GPR83, SCARB1, BAG6, SLC35F1, APOA5, ARSJ, EYA2, HIC1, RPTOR, PTPN11, RDH5, PPP1R3B, ZNF335, RPL5, TLE1, DMD, IFT172, FAM219B, SLC22A23, PON1, PPM1F, G6PC3, KCNMA1, NOTCH1, MPIG6B, G6PD, MEST, SPATA31H1, CETP, PTCD3, PRMT5, GML, SARS2, FA2H, RPGRIP1L, HOXB3, EYA4, USP8, ZBTB16, LSP1, CHD2, KCNN4, COL11A2, DNAJC10, LAMA4, NF1, OCA2, PARS2, HOXA3, NEBL, ZMPSTE24, CYP3A5, DARS2, THOC6, NOS3, SCNN1A, NPHP1, BBS9, PLEKHA7, EGFLAM, ACTN2, AGTR1, RET, PDHA1, GMDS, LY6E, C12orf43, FURIN, PLEKHG1, KCNE3, RRP1B, GPRC6A, CDH13, MPI, SLC12A8, PCNT, TMPO, IQCB1, STAT1, GFER, ELP1, ZNF107, KIAA2013, ADARB2, CDCA3, LFNG, PCSK9, MYO18B, NLRP3, FBRSL1, KCNMB2, NTRK2, AHI1, LDB3, ASL, YY1AP1, PTGIS, RBM20, PLIN1, HFE, CAPZA1, BSCL2, XYLT2, SYNE1, INS, TBC1D4, ACTA2, NKX2-5, HK1, CYS1, PKMYT1, CBL, KSR2, CLCN2, ANTXR2, PAX2, EML6, OR5I1, GLA, ATRIP, SFXN4, ABCC9, EFCAB11, CTNNA3, NKIRAS1, SLC24A4, PIAS1, SLC6A3, KLF13, NDUFS3, KAT6A, MASP1, KIAA1217, COL4A3, CSK, CITED2, LRP6, LEPR, COL4A5, NMT1, WNK4, RGS6, FGA, XPNPEP3, GPC6, CYP11B2, GTF2I, TMEM67, GANAB, KCNH2, FOXE3, TULP3, KIF21A, RXFP2, LRRC10B, NUBPL, INSR, IRF6, PDGFC, RGL3, ZNF423, KLF14, HOXA11, KCNN3, SOX6, IFIH1, PKD1, SOX17, GRM5, JAK2, DYRK1B, FTO, COL8A1, CNNM2, AKR1B10, PIK3C2G, STK39, PKD2, CLCN6, WNT2B, PHETA1, NELL1, PPOX, PLG, ULK4, NT5C2, BRCA2, ALX4, RLIG1, PLXNB2, TMEM258, CD46, FGD4, INVS, ADAMTS9, CPOX, PDE8B, TTC21B, CLASP1, OR4B1, SGCD, SDHAF2, PIEZO2, ALG5, NOD2, CBLN2, CCR5, NEXN, GDF2, FGB, GRIN2A, PSMB9, TH, DDX50, ANKRD11, LRP1B, RPL6, ONECUT2, MORC2, IPO7, ZNF639, CCDC71L, ARHGAP29, NPHP4, HYDIN, CCDC141, RPL36A-HNRNPH2, HSPB1, HNRNPK, SLC6A4, MSH2, WT1, PMS2, SCG5, HSD11B1, MTDH, TNNT2, HERPUD2, ZSCAN25, RNF213, PHACTR1, F5, PTPN14, PHIP, TBX3, ST3GAL4, LMX1A, CPS1, CDKN2B, CCDC63, APOA1, AGBL1, ZBTB10, EVC, TNNI3, DYNC2H1, DSP, RETN, DLL3, WDR19, URB1, KLHL24, NME9, COG6, ARRB1, PRDM8, ZPR1, CTLA4, SMAD1, EGLN1, GJC2, THSD4, CASZ1, NPHS2, MYH7B, PDE11A, HSPB8, PCDHA9, IL6R, SDHA, THRB, SCNN1G, FCRL2, KIF7, ARHGAP31, TSPO2, PLCB3, BCAR1, BORCS7, SELE, WFS1, XYLT1, INPP5A, NDUFV1, VARS2, AK5, ADAMTSL1, DNMT3A, FBXL13, AKR1B1, CEP164, NDUFAF5, CRELD1, GJB2, SERPINA6, SCN2B, RMND1, RYR1, FAM161B, CTNNB1, COL4A1, PHOX2B, SDCBP2, MS4A4E, GIMAP1-GIMAP5, ARHGAP24, FLT1, TNNC1, NPR1, ABL2, DNAJC1, STK32B, GAA, GUCY1B1, ASMT, GIMAP5, SEC31B, DSG2, TPM1, CRTAP, NPHP3, ABCC2, ESRRG, ILRUN, DHX30, TBX2, ODAD2, ADA2, FHL1, EMILIN1, NFATC2, C16orf95, ACTC1, SCNN1B, YWHAZ, PIK3CA, COL2A1, ARMS2, KCNE1, DLC1, CYP11B1, PLEKHG2, ATXN2, ENPEP, TJP2, GCGR, GATA6, ZNF532, COL1A1, ABHD17C, DCAKD, DDOST, APOC1, PDE3A, SV2B, ARID3C, ST6GAL1, SARM1, APELA, SLC6A2, CNTN4, RBM48, TTN, CACNA1H, ENG, BAZ1B, CUEDC1, G6PC2, PCDH18, UNC5CL, MYBPC3, PPARG, STK11, SMAD9, PURA, COQ6, SCN4A, GSTCD, TBX6, BMPR2, ABCC8, ITGA11, PEX1, NCOR2, TCN2, DLL4, MECOM, CACNA1C, FBN1, GPATCH2L, FOXF1, CASQ2, CAMK2B, HNF4A, MPZL3, DCDC2, TMPRSS6, IGFBP3, MSX2, UTP25, HESX1, PLCE1, F2, PDE1A, CD36, PRC1, PKP2, CYP1A2, BRAP, FADS1, FGF5, MARK2, IFT140, TRIM54, L3MBTL4, COL1A2, LRRC4C, LRP5, MYH7, SLC30A10, HTT, CABCOCO1, ELOVL5, ITGB3, NPHS1, NELFCD, SLC44A4, DKK3, HNF1A, MARCKS, PRKAG2, SDHD, SCN5A, MMACHC, CDH17, OAS3, PCNX2, JAKMIP1, ATP1B1, CUX1, ABCB6, CUX2, SLC22A1, SLC12A3, RYR2, KAT6B, CEP83, FADS2, SMARCA4, HIVEP2, SHOC2, SEMA7A, CLCN5, ACE, ARHGEF38, PIGM, KCNE2, GCKR, FLNA, ARHGAP42, MYH6, NUDT2, CFTR, HAUS4, AUTS2, GPN1, MITD1, ADRB3, EDN1, DLGAP1, BAHCC1, ADRB1, ADNP, ABCA1, TNF, COL4A4, MYOC, VTN, TREM2, COL4A2, MRAS, MYO9B, IRS1, BICC1, RGS5, SLC9A9, SMAD4, DIPK1A, HMBS, STK3, PLAT, PROP1, LCORL, OR4C15, RNF24, NEK8, POC1B, FCRL1, MPPED2, FN1, CUBN, LTBP4, CYP21A2, OR5B12, KCNIP1, ABCC6, MYH9, ATP13A3, VTA1, MYO1D, CAV3, MORC1, VHL, KMT2A, SH2B3, PTPMT1, SYNRG, LIPA, CHD7, APOE, BBS7, ACVRL1, TINF2, COL3A1, G6PC1, NFIB, PRKCE, PRDM16, DUOX2, SH3PXD2A, OXTR, PLCD3, ZNF474, POR, RORA, AHDC1, BANK1, MESP2, SDHC, NBEAL1, NOTCH3, SZT2, RNF43, LEF1, XRCC4, OAS1, STN1, INF2, WNK1, ADORA2A, AGK, GNB3, DDHD2, SLC22A5, MKKS, ANKRD1, FGF14, CUL7, HSD11B2, TMEM127, ADAMTS14, STXBP5, CMTM8, MED23, UMOD, ABCB11, PMS1, INSL6, PCDH15, TSPOAP1, IGF1R, CHD4, MYO19, ESR1, PNPT1, BCL7B, PRKCA, CAMK4, EDC4, SFTPB, CAV1, GNAS, CYP17A1, DGUOK, PKD1L3, FMO3, KL, GPR39, GIT2, PTEN, PACRG, KMT2E, SLC12A9, GLIS2, MTHFR, CERS5, MC2R, HERPUD1, CPLANE1, HES7, LMNB2, ASPG, OR5W2, MAP4, ACADM, KDM4A, PYGM, LMX1B, GUCY1A1, YEATS4, MTCH2, ZNF454, MEF2C, TMC7, HTRA1, MOV10, CHEK2, GLIPR2, ALPL, TIAM1, FGF8, SLC34A1, DOCK4, TBX4, IL1RN, COL5A1, TOPBP1, ABCA3, H6PD, FLG, SLC4A10, COL21A1, AFG3L2, LIPT1, SMAD3, TBX1, YES1, ATP2B1, TTC7B, CNKSR3, SH3TC1, SCN10A, ZNF652, PDE4D, DEFB136, APBB1IP, CACNB2, KANSL1, BMPR1A, HBB, NPR3, ARMC9, ZFPM2, MACROD2, GRM6, TFAP2B, OPA3, NR1H3, EFEMP1, IGF1, FOXC1, SATB2, PRKG1, FMN2, MYO6, PBX1, FRMD3, SV2C, ARG1, PLA2G7, PAX6, CCAR1, FIGN, SLC24A3, IGF2, LPL, BMPR1B, MIPEP, CFI, CDYL2, SWAP70, LDLRAD4, CRP, PTPRJ, PSMC3, TANC2, SLC25A24, MYL2, TCF7L2, UBR3, CUL4B, MLXIPL, USH2A, CHP1, APOH, MYO5B, CR2, APOB, PHF20L1, RAF1, TRIM8, MCC, AGT, CEP290, MEN1, NUP160, INTU, TREX1, GPR20, NUMB, DPAGT1, S100Z, LMNA, MMAB, IQSEC3, ELN, PLXNA4, SMAD6, MTX2, PGPEP1, CHGA, LYPLAL1, SERPINA1, MBTPS2, KCNK3, PIBF1, ECE1, SLC6A8, NLRP12, CC2D2A, FGD5, ZFAT, IKBKG, PURG, NR3C2, MYLK2, ZNF831, LRRC7, MYL3, SBF2, RARB, CCDC88C, EPOR, SRGAP1, ANKS6, JPH2, SELP, SYN3, PRRX1, FAM186B, KIF21B, ALDH2, MC4R, NFU1, FOLH1, RIPPLY2, TG, CELA2A, SLC39A12, PRF1, SLC37A4, SLC39A8, CDKAL1, RPL15, NEFH

Column: 43856_2024_571_MOESM6_ESM.xlsx-drug_responce_genes-hgnc_symbol
Genes (978): PRR7, PAICS, PAK6, RALB, CORO1A, NFKBIB, TSEN2, CCNF, VPS72, DFFA, RAB4A, NR3C1, MAST2, PPIE, PRKCQ, AGL, DHX29, CLTC, BDH1, CASP2, CAMSAP2, ZBTB35, COG2, BLTP2, WFS1, MEF2C, ABCF1, SORBS3, DNAJC15, PGRMC1, ITGB1BP1, PIK3C3, MTA1, FAH, ADGRE5, EPN2, PGAM1, PSMG1, TBX2, DSG2, CBR3, DNM1L, FGFR4, DHDDS, BTK, C5, LYN, PTGS2, ERBB3, S100A13, P4HTM, APBB2, CIRBP, PAF1, FIS1, DYRK3, PRSS23, ATP11B, HOMER2, KDM5B, GAPDH, LYPLA1, TOPBP1, POLR1C, SNX7, CSK, ENOSF1, CRK, CANT1, MBTPS1, PAK4, CXCR4, LPGAT1, G3BP1, NOL3, ETFB, CLPX, NUSAP1, ARID5B, STXBP1, GFOD1, NISCH, CCDC92, HSD17B11, HSPA4, PDGFA, PAFAH1B1, SLC35A3, CASP3, PGM1, ZMIZ1, ZW10, LIG1, DAG1, PXMP2, PMAIP1, CYCS, SLC11A2, UBE2A, ACD, IKBKB, NFATC3, SCARB1, STX1A, TIMELESS, CASK, HSPA8, TERT, ALDOC, GARRE1, PCNA, DUSP6, TERF2IP, PIGB, TUBB6, PRR15L, ACAT2, SRC, TBPL1, TRIB1, RALGDS, RPN1, CAB39, COL1A1, FZD1, RBM6, GMNN, LAGE3, UTP14A, NR1H2, MAP7, CDC25B, BNIP3L, CTSD, ELAVL1, CTSL, ABCB6, CEBPA, RNPS1, RPL39L, PSMF1, MNAT1, MVP, JMJD6, KIF14, BID, RFX5, USP22, CDC45, HDGFL3, COL4A1, NUCB2, RPIA, NVL, POLD4, MAP2K5, USP14, CDK2, TXNDC9, CDK6, MACF1, NFKB2, SOX4, CIAO3, TENT4A, CLTB, PCBD1, H2BC12, ACLY, NGRN, TGFB3, RPP38, LBR, PRKAG2, ARHGEF12, RHOA, NUP88, GTPBP8, TLE1, SLC35F2, CXCL2, PLEKHJ1, EFCAB14, SLC37A4, B4GAT1, DFFB, CDCA4, GRB10, PARP2, DCK, MAPKAPK5, CDK5R1, GABPB1, ARPP19, PIK3R3, MIF, PCMT1, CRYZ, SCRN1, PIK3R4, SLC25A46, FPGS, NUP62, EPRS1, IGHMBP2, ASAH1, PNP, SPRED2, IARS2, XBP1, KIF20A, KDELR2, ADAM10, TSPAN4, GOLT1B, SLC35A1, ZNF318, TBXA2R, TMED10, TP53BP2, HEATR1, TP53BP1, HADH, PHKB, RRP1B, GNAI1, BHLHE40, MAPKAPK3, KLHL9, PLSCR1, ICAM1, TRAPPC6A, NOLC1, NFIL3, YME1L1, CHAC1, GLRX, MCM3, NUP93, MLEC, FAS, SLC27A3, PLS1, GATA2, TESK1, NUDT9, HMG20B, C2CD2L, SPP1, ADO, TMEM50A, CHEK2, OXSR1, HSD17B10, AURKA, S100A4, GNB5, RASA1, CYB561, EBNA1BP2, SPEN, CCNB2, FEZ2, MYLK, RNF167, PTPRC, JUN, PEX11A, MRPL12, HTATSF1, ADAT1, HDAC6, PECR, BCL7B, DNMT1, MPZL1, LGALS8, PSMB10, SPTAN1, EGFR, INPP4B, EPB41L2, CASC3, STK25, ITGAE, NENF, CEBPD, STAP2, ID2, CLSTN1, ECH1, WASHC5, ELP1, PTPRF, DLD, PRKCD, MBNL1, ZNF451, SKIC2, SNAP25, HK1, HSPA1A, EPHB2, CEP57, CERK, HSPD1, CHP1, MAPKAPK2, MYC, NUDCD3, TCERG1, XPO7, PRUNE1, POLG2, SLC25A4, RRP12, SYPL1, TMCO1, STK10, ITGB5, ADRB2, KTN1, SCYL3, MYCBP, PLEKHM1, NUP133, DMAC2L, STAT5B, RPS5, RALA, TFAP2A, NPDC1, RPS6, PIK3CA, NMT1, ATP2C1, NCAPD2, GADD45A, SMAD3, GPER1, KIAA0753, BAMBI, ICMT, ZNF274, SDHB, HERPUD1, ARID4B, EIF5, STIMATE, CAPN1, CDK4, CETN3, DUSP22, TMEM97, GFPT1, STMN1, WDR7, ZNF395, IGF2R, TSKU, POLR2I, TNFRSF21, MCOLN1, CDKN1B, CGRRF1, TATDN2, NUP85, HPRT1, PSME2, GTF2A2, P4HA2, LPAR2, PRKACA, MYCBP2, PHKG2, MAT2A, PRAF2, GNPDA1, TARBP1, SCP2, KHDC4, HMGCS1, ADI1, TOP2A, EGF, CBLB, EIF4EBP1, SENP6, CHN1, VAV3, DUSP11, TBP, ATP6V1D, ALAS1, PHKA1, FBXO21, KIF5C, LYRM1, RFC5, CCNA2, IGF2BP2, RBKS, PPOX, GDPD5, FOXJ3, SPR, DRAP1, CDK1, RSU1, FUT1, DYNLT3, SYNGR3, CENPE, FCHO1, CCDC86, BRCA1, ATF1, CTTN, CDC20, TEX10, ARFIP2, EXOSC4, SHC1, ARL4C, DDIT4, EIF4G1, CCND1, CARMIL1, IER3, SMARCC1, ELOVL6, AKR7A2, NPRL2, PIK3C2B, SGCB, MAN2B1, STXBP2, GADD45B, POLB, STAT1, SUV39H1, BAX, RPA3, ELAC2, FOSL1, RGS2, ATMIN, TGFBR2, NT5DC2, REEP5, PPP2R5E, IQGAP1, CSNK1A1, CDKN2A, CRELD2, BACE2, IKBKE, AURKB, ALDOA, MUC1, SESN1, SLC25A13, RAB31, ARNT2, TSPAN6, PLOD3, CSNK1E, EPHA3, VPS28, PHGDH, IPO13, EDEM1, STUB1, ABCC5, BLCAP, PDLIM1, SMC3, H2BC21, CDH3, PSMD4, PXN, LGMN, TSC22D3, HOXA10, CCND3, RAB27A, CNOT4, RPA1, RHEB, EAPP, NOS3, DUSP14, IFNAR1, FDFT1, KCTD5, ILK, CCDC85B, TXNRD1, MTFR1, TRAPPC3, TM9SF2, CDC42, UBE3C, POP4, PTPN1, TOMM70, VGLL4, MAMLD1, TIMM9, MKNK1, ETS1, SERPINE1, ZNF589, HIF1A, RAI14, CDC25A, TSPAN3, PIP4K2B, TXNL4B, LOXL1, CLIC4, GRN, ANKRD10, DNAJB6, GAA, PARP1, DUSP4, CBR1, PSMD2, TCEAL4, EED, MYL9, PCCB, DNAJA3, TCTA, AARS1, INTS3, PTPN6, ANXA7, RRS1, ATG3, RXYLT1, CHERP, OXA1L, TCEA2, GTF2E2, HS2ST1, UGDH, FKBP4, DDX42, FAT1, MBNL2, DNAJB1, DPH2, KAT6B, GNA15, HMGA2, KAT6A, PNKP, GRWD1, NFE2L2, SYNE2, ISOC1, ANO10, FASTKD5, NFKBIE, RRAGA, EVL, TRIM2, GPATCH8, HLA-DRA, MRPL19, TBC1D9B, NFKBIA, HDAC2, DECR1, PRPF4, LRPAP1, NCK1, PTPRK, GFUS, LRP10, MEST, TBC1D31, SNCA, BECN1, INSIG1, HAT1, CDK19, PSMB8, TRAP1, FGFR2, ATF5, DCTD, SNX11, DCUN1D4, RTN2, HACD3, MAPK9, SMNDC1, PLA2G15, SOCS2, NIPSNAP1, RNMT, NPEPL1, SKIC8, CCP110, HYOU1, AMDHD2, TPM1, NET1, UBR7, ETV1, KCNK1, SLC2A6, TIPARP, SLC75A1, VAPB, MAPK1IP1L, TM9SF3, LIPA, HES1, PAN2, SLC1A4, CYTH1, PAX8, SPTLC2, THAP11, RFC2, NPC1, RAP1GAP, SMARCA4, KIT, BLMH, SUPV3L1, CPNE3, DIPK1A, AXIN1, RAD9A, NSDHL, APOE, UBE3B, RBM15B, SOX2, ATP1B1, PDIA5, MAP4K4, GPC1, BAD, NOSIP, FOXO4, MAP3K4, SIRT3, SMARCD2, JPT2, RB1, SKP1, GHR, CTNNAL1, TIMM22, PPP2R3C, SATB1, PROS1, PPARG, BZW2, TLR4, GLI2, RBM34, ACAA1, STX4, GSTZ1, NRIP1, CASP10, IL1B, FOXO3, VAT1, MYBL2, EBP, INPP1, APP, TIMP2, MMP1, MCUR1, ENOPH1, STAT3, TOR1A, SFN, PSME1, IL13RA1, ICAM3, ARHGAP1, GALE, CSNK2A2, YTHDF1, RAC2, DHRS7, IGFBP3, PUF60, HOXA5, ARHGEF2, NRAS, SNX6, LAMA3, CCNE2, WDTC1, ALDH7A1, CHEK1, USP1, PRKX, DDR1, PDS5A, COASY, ST3GAL5, PLA2G4A, ACOT9, TES, C2CD5, RUVBL1, MSH6, CNPY3, CD40, PLP2, DUSP3, FYN, KLHDC2, CIAPIN1, PPP1R13B, PPARD, CCNH, PKIG, ASCC3, ADH5, CAST, KDM3A, RPA2, SLC25A14, NIT1, IL4R, BNIP3, DENND2D, MPC2, PAFAH1B3, C2CD2, UBE2J1, MSRA, LSR, BMP4, CREG1, WASHC4, ACBD3, PIN1, DMTF1, SYK, BIRC2, LAP3, CALM3, IKZF1, MALT1, ERBB2, ME2, CHMP4A, NCK2, PYCR1, CCL2, ST6GALNAC2, FRS2, SLC5A6, SH3BP5, WIPF2, RAE1, CRKL, PSMD10, CALU, ADGRG1, GNAS, SCAND1, SPAG7, PAK1, SQSTM1, TICAM1, IFRD2, ST7, IDE, CHMP6, DAXX, SQOR, PCK2, VDAC1, GRB7, GNA11, UBQLN2, ZDHHC6, PSMD9, AKAP8, FAIM, CFLAR, POLE2, ECD, PPP2R5A, COG7, MTERF3, ATP6V0B, KEAP1, FBXL12, CDK7, HLA-DMA, RELB, BCL2, CRTAP, APPBP2, DNTTIP2, PLCB3, CDKN1A, PPIC, TIMM17B, LRRC41, PSIP1, CTNND1, PCM1, TIAM1, LSM6, RRP8, SPAG4, DNM1, KIFBP, RAD51C, CISD1, DDB2, HMOX1, NCOA3, PACSIN3, PIH1D1, ZFP36, COPS7A, SMC1A, USP7, BLVRA, CSRP1, FBXO11, FAM20B, GNAI2, MTHFD2, GATA3, TRAM2, EML3, HERC6, PTK2B, PRCP, BIRC5, CD58, PSRC1, SSBP2, TOMM34, JADE2, TRAK2, CEMIP2, ZNF586, COPB2, NOTCH1, NNT, MTF2, PDHX, COQ8A, MELK, ABL1, OXCT1, DNMT3A, SACM1L, SCCPDH, CREB1, KIF2C, FZD7, DDX10, MBOAT7, DERA, MRPS16, WASF3, PTPN12, PFKL, TCFL5, CASP7, GLOD4, PRKCH, MRPS2, SNX13, PTK2, MAPK13, ABCF3, CD44, ABHD4, FOS, CEBPZ, EZH2, SUZ12, YKT6, HTRA1, IGF1R, SLC35B1, RFNG, ABHD6, UFM1, TMEM109, METRN, GET1, MINDY1, USP6NL, MOK, TCTN1, TPD52L2, NFATC4, PWP1, ATF6, CNDP2, BAG3, MICALL1, PYGL, LSM5, MMP2, AKT1, GSTM2, BUB1B, KLHL21, EDN1, TWF2, TP53, PLSCR3, CHIC2, DNAJB2, HSPB1, CAT, CCNB1, RAB21, RPS6KA1, UBE2L6, CD320, RAB11FIP2, HOOK2, KDM5A, E2F2, CPSF4, XPNPEP1, POLR2K, RNH1, TJP1, COG4, EXT1, FSD1, ZMYM2, FBXO7, ERO1A, SHB, PMM2, H2AZ2, TXLNA, UBE2C, TLK2, SPDEF, ITFG1, TRIM13, FHL2, MLLT11, ORC1, PLK1, CCNA1, MYO10, TLCD3A, BPHL, TNIP1, EGR1, TFDP1, FKBP14, HEBP1, NR2F6, AKAP8L, HMGCR, TRIB3, SMC4, STAMBP
